Paper: PMC11108993
Source: Rummagene, which extracts columns of genes from supplementary tables. Genes are given as human symbols even where the study used another organism, and not in the table's order.

Column: main.nxml-Table_7-Alternatives
Genes (5): KRT1, KRT3, KRT4, KRT5, KRT7
